Source: Rummagene, which extracts columns of genes from supplementary tables. Genes are given as human symbols even where the study used another organism, and not in the table's order.

Genes (8): ACSM1 ASPH MKLN1 OMA1 PTPN13 RERE SLC22A3 STK39
Column: fcell-08-599494.nxml--Gene_symbol
Caption: of circ_178252. The essential information and Kaplan-Meier plots of eight circRNAs were shown in **Table 2**  CircRNAs significantly associated with the biochemical recurrence free survival in the test series patients (N = 144)STK39MKLN1SLC22A3ACSM1ASPHPTPN13OMA1RERE

Paper: PMC7758402
